Paper: PMC9327364
Gene lists read by software from the paper's tables and supplementary files (Rummagene). Names were converted to human gene symbols, whatever the organism studied; row order is not kept.

Column: 12864_2022_8777_MOESM6_ESM.xlsx-Sheet1-Table_S2_Verification_of_A-to-I_editing_sites_in_SPRINT-identified_loci
Caption: sequences in order to discriminate edited sites from single-nucleotide polymorphisms (SNPs). Of the 15 **2**  Additional file 6: Table S2. Verification of A-to-I editing sites in SPRINT-identified loci
Genes (12): PNPLA3, SNRPD3, RPL27A, RGR, ICMT, TCFL5, LTBP3, PRKCSH, AJUBA, CTSB, FOXRED2, SERPINF2
